Paper: PMC6837510
Gene lists read by software from the paper's tables and supplementary files (Rummagene). Names were converted to human gene symbols, whatever the organism studied; row order is not kept.

Column: pone.0220676.s006.docx-1-Unnamed_0
Caption: Submitted filename: Moreyra_et_al_2019_WJE.docx  Click here for additional data file
Genes (11): MT-ND4, MT-ATP6, MT-ND6, MT-CO2, MT-ND2, MT-ND5, MT-ATP8, MT-CO1, MT-CO3, MT-ND1, MT-ND3
